Paper: PMC13739257
Source: Rummagene, which extracts columns of genes from supplementary tables. Genes are given as human symbols even where the study used another organism, and not in the table's order.

Column: NIHMS2217321-supplement-Table_S1.csv--SYMBOL; NIHMS2217321-supplement-Table_S2.csv--SYMBOL
Genes (125): ANLN, ARID5B, ARRDC3, ATP6V1A, ATXN1, AVPI1, B4GALNT3, BCL7A, BEND4, BHLHE40, CCDC110, CCR6, CCR7, CCSER1, CD8A, CD8B, CDC14A, CHN1, CHST2, CYP2C8, CYP4F12, CYP4V2, DLGAP2, DUSP1, EIF3E, EPHA4, FBXL13, FLNB, GAB2, GADD45A, GATA3, GLIS3, GPR135, GPRIN3, HDGFL3, HERC1, HOXB4, HSBP1L1, ID2, IGF2BP2, IGF2BP3, IGFBP3, IKZF2, IL3, JAKMIP2, KIR3DL2, KLF6, KLRF1, KRT18, KRT72, LGALS1, LGALS3, LIN7A, LYAR, LYZ, MGAT4A, MME, MMP28, MOB1B, MPDZ, MYC, MZB1, NDFIP1, NEFL, NEGR1, NPDC1, NR3C2, NRP2, NTRK2, NUCLEOLIN, PARD3, PCBP3, PDLIM5, PHLDA1, PHLDB2, PI16, PIK3C2B, PLAAT3, PLCL1, PLD6, PRICKLE2, PTCH2, PTPN13, RADX, RAPGEF1, RBBP8, RFX2, RIC3, RNF175, RORB, RTKN2, S100B, SAMD12, SESTD1, SIPA1L2, SLC22A17, SLC37A3, SLC7A4, SMC4, SNED1, SNRK, SOX4, SUMO4, TAB2, TBX3, TCEAL2, TMEM220, TNFSF10, TOX2, TP53INP1, TRIO, TRMO, TSC22D3, TSHZ2, TTC12, UTS2, VANGL1, VAV3, WNT7A, YBX3, ZEB2, ZFP57, ZNF462, ZNF608, ZNF827
